Paper: PMC7773986
Gene lists read by software from the paper's tables and supplementary files (Rummagene). Names were converted to human gene symbols, whatever the organism studied; row order is not kept.

Column: mBio.02250-20-st001.xlsx-invasion_relevant_genes-Gene
Genes (271): ABCD3 ACSM3 ACSS1 ACTL7B ACVRL1 ADCY5 ADCY9 ADGRE1 ADGRV1 ALDH1B1 AMOTL2 ANKRD34B AP3M1 APEX1 ARHGAP24 ARHGEF4 ARSB ART3 ATXN10 BAHD1 BCKDHB BCORL1 BMAL2 BPIFB3 BPY2 BRCA2 C1QBP C8orf58 CAMLG CCDC43 CCDC60 CD1D CDH26 CDK5R1 CELF5 CENPA CEP85 CETN2 CFAP300 CHAMP1 CHIC2 CHRM2 CHST4 CIMAP2 CLCN2 CNDP2 CNOT11 CNOT8 CNTNAP2 COLQ CPA2 CPSF6 CPXCR1 CXorf58 CYSLTR1 DACH2 DAPP1 DCTN4 DDX51 DEFA6 DHFR DLG1 DSEL DYNLL2 ECPAS EDAR EGR1 EHMT2 EIF2B1 EIF3L EIF4A1 ENTPD4 ENTREP1 EPHA4 ERICH6 EXOSC8 FAM171A1 FAM50B FBXL20 FBXO10 FCER1A FCMR FGFR1OP2 FNIP1 GABRA5 GAK GALE GANAB GGACT GLYCTK GP5 GSK3A GSTA2 HAUS6 HDHD5 HIF1A HMGCL HMGCS1 HNRNPM HOXC4 HSCB HSPD1 HTR3C IDH3A IFNGR1 IGLL1 IL12A IPCEF1 IRF1 IRF8 ITIH6 ITPRIP KCNAB2 KCTD11 KCTD14 KCTD16 KIF17 KLHL34 KMT2B KRABD4 KYNU LAMB1 LCOR LIG3 LSP1 LYZ MAEL MAFG MAMDC2 MAPK15 MARCHF8 MCRS1 MDH1B MDM2 MED11 MED16 MIER3 MKNK2 MLLT11 MOCS3 MPIG6B MPO MRPL23 MVB12A MYG1 MYO1A MYOCD N4BP2 NCAPH2 NCR2 NDUFB4 NEU4 NFIA NMRK1 NOX3 NTRK1 OAZ3 OCLN OGDH OR14A16 OR8H2 OTUB2 OXCT1 P2RY12 PANX1 PCDHGA1 PGBD1 PIP4K2A PITPNB PITX2 PKD1L1 PKN1 PKNOX2 PLCB3 PLEKHA7 PLEKHB1 PLXNB3 POLK PPIP5K1 PPL PPP4R3B PRIMPOL PRM1 PRPF18 PRSS35 PRSS58 PSMA1 PSMD13 PUSL1 QNG1 RABL6 RAE1 RASA2 RASIP1 RCN2 RECK RHD RHPN2 RIBC1 RMDN2 RPL19 RPTN RRM1 RRP15 RRS1 RWDD2A SCGB1D4 SCN3A SCYL3 SEPHS1 SERPINA12 SGSM3 SHMT2 SIRAL1 SLC25A51 SLC4A10 SLC7A13 SLC8B1 SLC9A9 SLCO4C1 SNAP91 SNAPC4 SNPH SNRNP48 SPACA6 SPARC SPINK4 SPPL3 SPRYD4 SRPRB SRRM4 ST8SIA4 STK32A SUSD4 SYT1 TAF1A TAF2 TBP TEKT4 TERF2 TFAP2A TGM5 THOC1 TIA1 TLR9 TMX1 TPM2 TRAPPC11 TRPC3 TTC28 TTC31 UBE2V2 UCK1 ULK2 UMPS VAC14 VPS35L WAS WASHC1 WDR19 WDR55 WDR5B WNT9A YJU2 ZC3HAV1 ZFYVE21 ZMAT2 ZNF136 ZNF569 ZNF582 ZNF627

Column: mBio.02250-20-st001.xlsx-cytotoxicity_relevant_genes-Gene
Genes (511): ABCD3 ABCG8 ABITRAM ACE ACTL7B ACVRL1 ADCY9 ADGRE1 AIMP1 AK9 ALDH1B1 ALDH1L2 ALKAL2 AMBN AMOTL2 ANGPTL2 ANKRD49 ANO2 AOPEP AP3M1 APAF1 APEX1 AQP2 ARHGAP24 ARHGEF4 ARK2C ARK2N ARMH4 ARPP19 ART4 ATP10B ATP6V0A4 ATPAF2 ATXN10 B4GALT5 BAHD1 BARD1 BCKDHB BCS1L BLID BPIFB3 BPTF BPY2 BRCA2 BRSK1 C11orf52 C14orf39 C1orf162 C21orf91 C4orf54 C8B C9orf40 CALML5 CCDC34 CCDC43 CCDC60 CCDC91 CCL7 CCNB2 CCP110 CCT5 CD19 CD84 CDA CDC42EP4 CDCA7 CDH26 CDK5R1 CDKN2AIP CDX2 CELF5 CEP164 CFAP299 CFAP300 CFAP68 CHIC2 CHRD CKAP2 CKB CLDN17 CLEC4E CLGN CLIC2 CLIP2 CNDP1 CNGA3 CNOT8 CNTNAP2 CNTRL COLEC11 COLQ CPAP CPXCR1 CRIP1 CSNK1A1 CSRNP1 CSRNP3 CTSA CTTNBP2NL CXCR4 CXorf58 CYB5D1 CYP4A11 DACH2 DAPP1 DBNL DCAF11 DCAF13 DCANP1 DCTN4 DEFA4 DEFA6 DGKG DHDDS DHFR DLG1 DLK2 DNAH12 DNAJB14 DNAJC4 DPT DSG3 DTL DYNC1I2 EBAG9 ECPAS EDAR EFCAB3 EFCAB7 EHMT2 EIF2B1 EIF3L EIF4A1 ELOA EML1 ENC1 ENTPD4 ENTREP3 EP400 EPHA4 EPHB3 ERLEC1 ESRP1 ESRP2 EYA4 F13A1 FAM135A FAM171A1 FAM53B FAN1 FBXO10 FCER1A FCGBP FCMR FCRL4 FGF10 FGFR1OP2 FHL1 FLYWCH1 FMR1NB FOXM1 FRMD1 FXYD3 GABRA5 GAK GALE GAS6 GFI1 GGACT GLIPR2 GLO1 GLRA3 GLYCTK GNPNAT1 GSDMB GSK3A GSTA2 GTF2I GTF3C3 H2AC4 H2BC21 HCK HDHD5 HECTD1 HEYL HIF1A HIPK4 HMGCS1 HMGXB3 HOXC4 HOXD10 HPS3 HPS4 HSCB HSP90AB1 HSPA1L HSPD1 HTR3C IFNGR1 IFT46 IGBP1 IGSF6 IL12A IL12RB2 IL15 IL20RB INSL6 IQGAP1 IRF8 ISG20L2 ITM2B ITPRIP JADE3 JPT1 KBTBD3 KCNMB2 KCNS2 KCTD11 KCTD5 KDM6A KEL KIAA0040 KIRREL3 KLF11 KLHL13 KLHL34 KLHL42 KMT2B KRABD4 KRT76 KRTAP22-1 KTI12 LCOR LITAF LRP10 LRRC19 LSM6 LSMEM1 LYZ MAFG MAMDC2 MAP3K11 MAP4K2 MAP4K4 MBOAT7 MDH1B MDM2 MED11 MED16 MICA MICU2 MID2 MIDN MIER3 MLF1 MLLT11 MMRN1 MOB3C MORC3 MPO MRPL15 MRPL23 MRPS33 MRRF MUTYH MX2 MYF5 MYG1 MYO1A MYOCD N4BP2L1 NANOG NARS1 NCAPH2 NCKAP1L NCKAP5L NCR3 NDUFB4 NDUFS5 NEK1 NETO2 NFATC2 NFYC NMNAT2 NOX3 NPAS1 NR5A2 NT5C1A NUCLEOLIN NUDT9 NUP210L OAZ3 OGDH OGFOD1 OR2T1 OR4F15 OR5M8 OR5T2 OR8H2 OR8K5 ORMDL2 OSBPL7 OTOF OTP OXCT1 PAAF1 PAX4 PCIF1 PDZRN3 PES1 PGBD1 PHC2 PHPT1 PIK3CG PIN4 PITPNB PJA2 PKD1L1 PKN1 PLA2G2A PLAAT1 PLCB3 PLEK2 PLEKHA7 PLEKHM3 PLK4 PLXNB3 PMS2 POLD1 POPDC3 PPA2 PPIA PPIG PPIL4 PPM1N PRM1 PROC PRR4 PRSS58 PSD3 PSPH PTH1R PTPRJ QARS1 QDPR RAB36 RAB40A RABL6 RAE1 RALGDS RAPGEF5 RAPGEFL1 RASA2 RASIP1 RASSF1 RBMS3 RCAN2 RCN2 RFWD3 RFX6 RGS18 RHD RIBC1 RIMKLA RLN1 RMDN2 RNF7 RNH1 RNPC3 ROCK1 RPH3AL RPL37A RPS28 RPTN RRAGB RRP15 RWDD2A SALL2 SASH1 SCGB1D4 SCN3A SCN9A SCRN2 SDCBP SEM1 SENP2 SENP8 SEPHS1 SERTAD4 SETD7 SEZ6L2 SGSM3 SH2D1B SHMT2 SIAE SIRAL1 SLC25A51 SLC26A11 SLC2A2 SLC6A18 SLC7A13 SLC8B1 SLC9A9 SLCO4C1 SMARCAL1 SMPX SNAPC4 SNRNP48 SNRPA1 SORBS1 SP1 SPAG16 SPAG9 SPIN2A SPR SPRYD4 SRP72 SRPRB SSC4D SSX2IP STN1 STON1-GTF2A1L STRN4 STX10 STX6 STXBP3 SYBU SYT1 SYT7 TBCK TBP TCF4 TDP1 TEAD1 TEKT4 TFCP2 THPO TIA1 TIMM13 TIMM29 TIMM9 TLR9 TMED7 TMEM135 TMEM237 TMEM63A TMEM80 TMPO TMSB15A TMTC3 TNFRSF10C TNRC18 TOLLIP TOMM70 TOP3B TPRKB TRAM1 TRAPPC11 TRHDE TRIAP1 TRIOBP TRIT1 TRPC4 TRPC6 TSLP TSPAN4 TTC1 TTI2 TUBGCP3 TXNRD1 UBA6 UBE2J2 UBE2L3 UBE2Q2 UBE2V2 UBXN10 UCP1 ULK2 USP11 USP54 UTP3 VANGL1 VEGFC VIRMA VSIG10 WASF3 WDR55 WDR5B WNT9A XIAP YEATS4 YIF1B ZAN ZBED5 ZC3H11D ZCCHC24 ZFP41 ZFYVE27 ZFYVE9 ZNF25 ZNF461 ZNF527 ZNF577 ZNF582 ZNF589 ZNF607 ZNF624 ZNF740 ZNF75A ZNF91 ZXDA
